Gene lists read by software from the paper's tables and supplementary files (Rummagene). Names were converted to human gene symbols, whatever the organism studied; row order is not kept.

Genes (107): BBS12, IDH3B, PRPF6, CRB1, BBS7, IFT140, RDH5, PNPLA6, BBS2, CC2D2A, COL2A1, RCBTB1, MT-ATP6, ALMS1, VPS13B, BEST1, HGSNAT, POMGNT1, RLBP1, RPGRIP1, PROM1, CLRN1, MYO7A, CEP290, NMNAT1, TIMP3, AHI1, RGS9, PRPF8, RS1, TOPORS, SNRNP200, KCNJ13, BBS1, USH1C, ADGRV1, OAT, INPP5E, MERTK, GNAT1, RP2, RPE65, MKS1, JAG1, CDH23, MFSD8, RHO, CNGB1, COL11A1, CLN3, KLHL7, BBS10, IMPDH1, C1QTNF5, CRX, REEP6, PRPF3, NRL, CNGB3, EYS, CNGA3, TRPM1, WDR19, ERCC6, BBS9, GRM6, ARSG, IFT122, PDE6A, CNGA1, NYX, ABCA4, MAK, TULP1, CTNNA1, RP1, NR2E3, PRPF31, ALPK1, FLVCR1, IMPG2, CFAP410, AGBL5, TUB, KCNV2, CNNM4, AIPL1, RDH12, GRK1, USH2A, MKKS, LRAT, PRPH2, ARHGEF18, PDE6B, DHDDS, ARL6, IFT88, CERKL, IMPG1, PPT1, IFT172, CACNA1F, RBP3, CBR1, RPGR, GUCY2D
Column: iovs-67-10-60_s001.docx-0-Gene

Paper: PMC13533304
